Paper: PMC12051713
Gene lists read by software from the paper's tables and supplementary files (Rummagene). Names were converted to human gene symbols, whatever the organism studied; row order is not kept.

Column: mmc2.xlsx-ST1C-Table_S1_Some_genes_are_significantly_and_positively_correlated_with_in_vitro_Dispersal_Score_related_to_Figure_3_C_ST1C
Genes (335): ABCB7 ABCF1 ABCG1 ABHD4 ABTB2 ACACB ACKR1 ACOT4 ACTN1 AIF1 AKR1C4 ALG3 AMPD3 ANGPTL8 ANKRD34C APOBEC3G APOD APOL6 ARAF ARHGAP23 ARL4D ARPC5 ATP1B4 ATP6AP2 ATP6V0A4 ATP6V1E1 B3GALT4 BABAM2 BCAN BCAP31 BCL9L BDKRB1 BET1L BHLHE23 BST1 C14orf119 C16orf78 C1QTNF9 CACNA1H CACNA2D4 CACNG4 CALHM1 CATSPER1 CCNDBP1 CD80 CD82 CDH15 CDK2AP2 CETN2 CFAP20DC CFL1 CHMP4A CLXN COG4 COL8A2 COX6A2 CREB3L4 CRLF2 CRNN CST9 CTSA CTSD CTXN3 CXorf58 DAD1 DCAF8 DCSTAMP DDO DDX41 DEFB106A DHRS1 DHX8 DMAC2L DNAH12 DNAJB11 DNASE1L1 DNTTIP1 DPH6 DUSP28 DYDC1 ECE1 EFHC1 EFTUD2 ELOVL5 EMC3 EMC4 ENOX2 ERAP1 ERBIN EXOC1 EXOC3 FADD FAM50A FAXDC2 FCER1A FES FIBIN FITM1 FKBP2 FLNC FMNL3 FOLR3 FOXE1 FUT8 FYB1 G6PD GALNT5 GALNT9 GART GATA3 GBA1 GBP1 GBP2 GEMIN8 GNG2 GPKOW GRAPL GRK2 GRN H6PD HAO2 HBEGF HCCS HCRTR1 HEXA HHATL HLA-DPA1 HLA-DQB1 HLA-DRB1 HLA-DRB4 HLA-G HSD17B2 HSPA8 IDH3G IFI44L IFI6 IFIT2 IFIT3 IFNL1 IGBP1 IK IKBKG IL23A ING4 ITGAD KIAA1671 KLF1 KNCN KRT1 KRTAP4-5 KYAT1 LEPROT LGALS9 LILRB5 LIPA LRRC8A MACF1 MAD1L1 MAFG MAGT1 MAP3K1 MAPDA MAS1 MAVS MCTS1 MEI1 METTL13 MFSD11 MLF1 MLH1 MR1 MRPS6 MTSS1 MYH9 NAIF1 NAV1 NIM1K NIT1 NRP1 NSMCE1 NSUN3 NXT2 OARD1 OAS2 OASL OR10A4 OR10C1 P4HB PABPC4L PACSIN2 PADI1 PANX3 PARP14 PCDHGB6 PCYT1A PDZD11 PEDS1 PEDS1-UBE2V1 PELI2 PEX16 PFN4 PHF11 PI4K2A PIGG PIGO PIGT PKM PLPP3 PLS3 PML PNPLA2 POGLUT1 POU1F1 POU3F4 POU5F2 PPEF2 PPP1R11 PRB1 PRSS1 PRSS37 PSAP PSG4 PSMB9 PSME1 PSME2 PTPRH RAB5C RAB5IF RAB7B RAB9A RABGGTA RAC2 RANBP3L RASGRF1 RASGRP4 RHD RNASE7 RNF150 RNH1 RPN2 RPS14 RPS23 RRAGA RTP4 RUNX1 SAMD9 SAMD9L SAV1 SBF1 SCAMP2 SCFD2 SCRN2 SDHC SEC63 SEMA4B SEPTIN9 SERINC3 SHC4 SIAH3 SKP1 SLC12A6 SLC12A7 SLC24A1 SLC25A5 SLC32A1 SLC35A2 SLC35A5 SLC41A3 SLC9A8 SMPX SNX12 SNX32 SORCS3 SP110 SP140L SPPL2A SPTB SSR4 SSTR4 STAT1 STN1 STOML1 SULT1C4 SYNJ2BP SYS1 TAC1 TAPBPL TARS2 TAT TBC1D22A TEKT2 TFIP11 THRAP3 TIMMDC1 TINF2 TM9SF1 TM9SF4 TMED9 TMEM154 TMEM17 TMEM50A TMX2 TNK2 TOGARAM2 TOM1 TP53BP1 TPP1 TRIM40 TSG101 TSPAN14 TSPAN18 TSPAN32 TSSK4 TXNDC11 UBE2A UBE2R2 UGT3A1 VAMP7 VCP VPS11 VPS26C VPS52 VWA7 WBP2 WDR1 WDR44 WDR88 XAF1 YIPF1 ZFPL1 ZFPM2 ZMIZ1 ZMYND8 ZNF385D ZNF622

Column: mmc2.xlsx-ST1C-Unnamed_1
Genes (331): ABCB7 ABCF1 ABCG1 ABHD4 ABTB2 ACACB ACKR1 ACOT4 ACTN1 AIF1 AKR1C4 ALG3 AMPD3 ANGPTL8 ANKRD34C APOBEC3G APOD APOL6 ARAF ARHGAP23 ARL4D ARPC5 ATP1B4 ATP6AP2 ATP6V0A4 ATP6V1E1 B3GALT4 BABAM2 BCAN BCAP31 BCL9L BDKRB1 BET1L BHLHE23 BST1 C1QTNF9 CACNA1H CACNA2D4 CACNG4 CALHM1 CATSPER1 CCNDBP1 CD80 CD82 CDH15 CDK2AP2 CETN2 CFL1 CHMP4A CLXN COG4 COL8A2 COX6A2 CREB3L4 CRLF2 CRNN CST9 CTSA CTSD CTXN3 DAD1 DCAF8 DCSTAMP DDO DDX41 DEFB106A DHRS1 DHX8 DMAC2L DNAH12 DNAJB11 DNASE1L1 DNTTIP1 DPH6 DUSP28 DYDC1 ECE1 EFHC1 EFTUD2 ELOVL5 EMC3 EMC4 ENOX2 ERAP1 ERBIN EXOC1 EXOC3 FADD FAM50A FAXDC2 FCER1A FES FIBIN FITM1 FKBP2 FLNC FMNL3 FOLR3 FOXE1 FUT8 FYB1 G6PD GALNT5 GALNT9 GART GATA3 GBA1 GBP1 GBP2 GEMIN8 GNG2 GPKOW GRAPL GRK2 GRN H6PD HAO2 HBEGF HCCS HCRTR1 HEXA HHATL HLA-DPA1 HLA-DQB1 HLA-DRB1 HLA-DRB4 HLA-G HSD17B2 HSPA8 IDH3G IFI44L IFI6 IFIT2 IFIT3 IFNL1 IGBP1 IK IKBKG IL23A ING4 ITGAD KIAA1671 KLF1 KNCN KRT1 KRTAP4-5 KYAT1 LEPROT LGALS9 LILRB5 LIPA LRRC8A MACF1 MAD1L1 MAFG MAGT1 MAP3K1 MAPDA MAS1 MAVS MCTS1 MEI1 METTL13 MFSD11 MLF1 MLH1 MR1 MRPS6 MTSS1 MYH9 NAIF1 NAV1 NIM1K NIT1 NRP1 NSMCE1 NSUN3 NXT2 OARD1 OAS2 OASL OR10A4 OR10C1 P4HB PABPC4L PACSIN2 PADI1 PANX3 PARP14 PCDHGB6 PCYT1A PDZD11 PEDS1 PEDS1-UBE2V1 PELI2 PEX16 PFN4 PHF11 PI4K2A PIGG PIGO PIGT PKM PLPP3 PLS3 PML PNPLA2 POGLUT1 POU1F1 POU3F4 POU5F2 PPEF2 PPP1R11 PRB1 PRSS1 PRSS37 PSAP PSG4 PSMB9 PSME1 PSME2 PTPRH RAB5C RAB5IF RAB7B RAB9A RABGGTA RAC2 RANBP3L RASGRF1 RASGRP4 RHD RNASE7 RNF150 RNH1 RPN2 RPS14 RPS23 RRAGA RTP4 RUNX1 SAMD9 SAMD9L SAV1 SBF1 SCAMP2 SCFD2 SCRN2 SDHC SEC63 SEMA4B SEPTIN9 SERINC3 SHC4 SIAH3 SKP1 SLC12A6 SLC12A7 SLC24A1 SLC25A5 SLC32A1 SLC35A2 SLC35A5 SLC41A3 SLC9A8 SMPX SNX12 SNX32 SORCS3 SP110 SP140L SPPL2A SPTB SSR4 SSTR4 STAT1 STN1 STOML1 SULT1C4 SYNJ2BP SYS1 TAC1 TAPBPL TARS2 TAT TBC1D22A TEKT2 TFIP11 THRAP3 TIMMDC1 TINF2 TM9SF1 TM9SF4 TMED9 TMEM154 TMEM17 TMEM50A TMX2 TNK2 TOGARAM2 TOM1 TP53BP1 TPP1 TRIM40 TSG101 TSPAN14 TSPAN18 TSPAN32 TSSK4 TXNDC11 UBE2A UBE2R2 UGT3A1 VAMP7 VCP VPS11 VPS26C VPS52 VWA7 WBP2 WDR1 WDR44 WDR88 XAF1 YIPF1 ZFPL1 ZFPM2 ZMIZ1 ZMYND8 ZNF385D ZNF622

Column: mmc2.xlsx-ST1D-Table_S1_Some_genes_are_significantly_and_positively_correlated_with_in_vivo_Dispersal_Score_related_to_Figure_3_D_ST1D
Genes (565): AAGAB AARS1 ABCE1 ABCF2 ABHD8 ACD ACP2 ACTG2 ACTMAP ACTR8 ADAM22 ADAMTSL2 ADAT1 ADGRA2 ADK ADO ADORA2A AGAP6 AGO1 AGO3 AHRR AIRIM AKAP3 ALDH1A2 ALKBH1 ALKBH8 ANK2 ANKRD35 ANKRD40 ANXA7 AP4S1 APBA2 ARCN1 ARFGAP1 ARFRP1 ARHGAP19 ARHGAP9 ARL16 ARMC7 ARMH3 ARPP21 ARSK AS3MT ASCC1 ATAD1 ATG101 ATG13 ATMIN ATP6V0E2 ATXN1L B3GAT3 BACE1 BAG4 BAMBI BBS1 BCAR1 BCAS3 BEAN1 BGLAP BLTP3A BMP5 BMS1 BRD7 BRF1 BRF2 BRPF3 BRWD1 BTF3L4 C16orf86 C17orf58 C1orf50 C22orf31 CACHD1 CAD CALD1 CALHM2 CAMK4 CARD9 CATSPERD CAV1 CAVIN3 CBX6 CCDC134 CCDC77 CCDC86 CCND1 CCT4 CCT6A CDC14A CDC25B CDK5R1 CDR2L CEP70 CGNL1 CHN1 CHST5 CIAPIN1 CIRBP CKAP5 CLCF1 CLCNKA CLDN11 CLIC2 CLTRN CMYA5 CNIH3 COA7 COA8 COL18A1 COL6A1 COX8C CRABP1 CSKMT CSRP2 CTC1 CUEDC1 CUEDC2 CWF19L1 CXCL6 CYTH4 CYTL1 DAGLB DAZ3 DDX10 DDX19A DDX21 DDX42 DDX47 DDX5 DDX50 DDX56 DDX6 DFFA DHODH DHX35 DHX38 DHX57 DIXDC1 DMKN DMRTA1 DNAH6 DNAJB12 DNAJB6 DNAJC6 DNAJC7 DOK6 DPF2 DPY19L2 DPYSL3 DRAP1 DTX3 DYNC1LI2 DYNLT2B ECD EEF2KMT EGR2 EIF2B2 EIF3A EIF3B EIF3F ELF4 ELOA EMID1 EN2 ENO1 EOMES EPM2A ERCC2 ERI3 EXOC2 EXOSC1 FAAP100 FAAP20 FAF1 FAM120C FAM13C FAM220A FAM221B FAM241B FAXC FBXO27 FBXO42 FBXW11 FCF1 FDX2 FDXR FGR FIBIN FIP1L1 FKRP FMNL1 FOXF2 FOXS1 FRMD8 FSTL1 FSTL4 FTO FTSJ1 FXYD6 FYTTD1 GABRG2 GABRG3 GAD1 GALNT18 GATA4 GATD3 GBF1 GET4 GFRA3 GGA3 GLG1 GLRX3 GLUD2 GNA12 GNA13 GNAI1 GNAI2 GNAZ GNB1 GNG3 GNLY GPAT2 GPC1 GPN2 GPR65 GPRIN1 GRIA1 GRIK2 H2AZ2 H2BC15 H3-3B HCN2 HCN4 HDGFL3 HDX HEATR1 HEMK2 HGFAC HIF3A HIP1 HK1 HLCS HOMER2 HOXC10 HOXD8 IFT38 IGFBP6 ILF2 IMPACT INTS4 IRF2BPL ISL2 JPT1 KARS1 KCNG1 KDM4A KIAA0408 KIF2C KIFBP KLF10 KLHL15 KLHL21 KRT16 KRT40 LANCL2 LCA5L LCMT1 LDB1 LEMD2 LHFPL1 LKAAEAR1 LONP2 LOXL1 LRRC34 LRRC39 LRRC41 LRRC47 LTO1 MAD2L2 MAGEB2 MANEAL MAP4K5 MAP7D1 MAX MBTPS2 MCMBP MEAF6 MED17 MED6 MED8 MFN2 MLC1 MLLT11 MMP9 MMS19 MORN4 MRPL49 MRPL58 MRPS16 MRPS17 MRPS23 MRPS24 MTCL3 MYH3 MYH9 MYL11 N4BP3 NANOS2 NCBP2 NCDN NDE1 NDRG4 NDST2 NFE2L1 NFKBIL1 NIPSNAP2 NKX2-5 NLRX1 NOB1 NOL9 NOTUM NPB NPBWR2 NPLOC4 NRBF2 NRBP1 NSFL1C NT5M NUP155 ODAD4 ODAPH OR2F2 OTUB1 P2RY11 P2RY13 PARG PCDH19 PCDHB5 PCDHGA1 PCDHGA11 PDCD11 PDGFA PECAM1 PES1 PHLDB1 PHRF1 PHYHIPL PIR PITHD1 PKD2L2 PKN1 PLA2G15 PLEKHG4B PLPP3 PLRG1 PMS2 PNMA1 PNMT PNO1 POLD2 POLD3 POLDIP3 POLR2G POLR3A POM121 PORCN POU3F2 PPFIBP1 PPID PPIF PPP4R4 PRB3 PRDM7 PRMT5 PROK2 PRPF38A PSD2 PSMA1 PTK7 PTPN14 RAB11FIP2 RAB39B RAB40AL RABL2A RAD54L2 RANBP10 RANGAP1 RASGRP1 RBM8A RCL1 REV3L RFC1 RHBDD2 RHNO1 RHOXF1 RIPOR1 RLN3 RMC1 RNF121 RNF130 ROGDI ROR1 RP9 RPL11 RPL38 RPUSD3 RRP12 RRP15 RRP36 RSL1D1 RUVBL2 RWDD2B S100A3 SAP30BP SAR1A SCAF4 SCMH1 SCRN1 SEC24C SENP2 SERBP1 SETD4 SF1 SF3B2 SFRP5 SGCG SGPL1 SIGLEC10 SLC13A5 SLC25A22 SLC35G1 SLC3A2 SLC43A3 SLC45A1 SLC7A6OS SLIT3 SLX9 SMAD1 SMARCAD1 SMN1 SMTNL1 SNX18 SORCS2 SOX5 SPIC SPMAP2 SPTBN2 SRM SRP68 SRXN1 SS18 SSBP2 SSRP1 ST18 STARD3 STAT4 STEAP1B STK32B SUGCT SUPT16H SUPV3L1 TACO1 TADA2A TAF12 TAGLN3 TBCEL TBX21 TCEA1 TCEAL3 TCEAL4 TCP10L TCP11L1 TEAD4 TEKT2 TERF2IP TEX14 TFPT THAP11 TIMM44 TK2 TLK2 TLX2 TMEM121 TMEM131L TMEM163 TMEM169 TMEM231 TMEM25 TMSB15A TMSB15B TNC TNIP3 TOLLIP TPST1 TRAF3 TRAPPC3L TRAPPC6B TRIM71 TRIM74 TRIM8 TRPV2 TSNAXIP1 TSPAN9 TSR1 TSR2 TSSC4 TTC27 TTC36 TXLNA TXNL4B TYSND1 TYW1 U2AF1L4 UBE2D1 UBE2M UBE2Z UBXN1 UPF1 UPF3B USP42 UTP4 VDAC2 VPS26A VPS4A VSIG1 VWA5B2 WAPL WDR17 WDR74 WRAP73 XCL2 XPO5 XRCC3 XRCC5 YARS1 YBX1 YTHDC1 ZBTB32 ZBTB46 ZCCHC18 ZDHHC4 ZFAND3 ZFPL1 ZFR ZFY ZFYVE9 ZKSCAN2 ZNF134 ZNF202 ZNF317 ZNF346 ZNF408 ZNF419 ZNF469 ZNF528 ZNF530 ZNF569 ZNF570 ZNF628 ZNF689 ZNF697 ZNF749 ZNHIT6 ZRSR2 ZXDA

Column: mmc2.xlsx-ST1D-Unnamed_1
Genes (559): AAGAB AARS1 ABCE1 ABCF2 ABHD8 ACD ACP2 ACTG2 ACTR8 ADAM22 ADAMTSL2 ADAT1 ADGRA2 ADK ADO ADORA2A AGAP6 AGO1 AGO3 AHRR AKAP3 ALDH1A2 ALKBH1 ALKBH8 ANK2 ANKRD35 ANKRD40 ANXA7 AP4S1 APBA2 ARCN1 ARFGAP1 ARFRP1 ARHGAP19 ARHGAP9 ARL16 ARMC7 ARMH3 ARPP21 ARSK AS3MT ASCC1 ATAD1 ATG101 ATG13 ATMIN ATP6V0E2 ATXN1L B3GAT3 BACE1 BAG4 BAMBI BBS1 BCAR1 BCAS3 BEAN1 BGLAP BLTP3A BMP5 BMS1 BRD7 BRF1 BRF2 BRPF3 BRWD1 BTF3L4 CACHD1 CAD CALD1 CALHM2 CAMK4 CARD9 CATSPERD CAV1 CAVIN3 CBX6 CCDC134 CCDC77 CCDC86 CCND1 CCT4 CCT6A CDC14A CDC25B CDK5R1 CDR2L CEP70 CGNL1 CHN1 CHST5 CIAPIN1 CIRBP CKAP5 CLCF1 CLCNKA CLDN11 CLIC2 CLTRN CMYA5 CNIH3 COA7 COA8 COL18A1 COL6A1 COX8C CRABP1 CSKMT CSRP2 CTC1 CUEDC1 CUEDC2 CWF19L1 CXCL6 CYTH4 CYTL1 DAGLB DAZ3 DDX10 DDX19A DDX21 DDX42 DDX47 DDX5 DDX50 DDX56 DDX6 DFFA DHODH DHX35 DHX38 DHX57 DIXDC1 DMKN DMRTA1 DNAH6 DNAJB12 DNAJB6 DNAJC6 DNAJC7 DOK6 DPF2 DPY19L2 DPYSL3 DRAP1 DTX3 DYNC1LI2 DYNLT2B ECD EEF2KMT EGR2 EIF2B2 EIF3A EIF3B EIF3F ELF4 ELOA EMID1 EN2 ENO1 EOMES EPM2A ERCC2 ERI3 EXOC2 EXOSC1 FAAP100 FAAP20 FAF1 FAM120C FAM13C FAM220A FAM221B FAM241B FAXC FBXO27 FBXO42 FBXW11 FCF1 FDX2 FDXR FGR FIBIN FIP1L1 FKRP FMNL1 FOXF2 FOXS1 FRMD8 FSTL1 FSTL4 FTO FTSJ1 FXYD6 FYTTD1 GABRG2 GABRG3 GAD1 GALNT18 GATA4 GATD3 GBF1 GET4 GFRA3 GGA3 GLG1 GLRX3 GLUD2 GNA12 GNA13 GNAI1 GNAI2 GNAZ GNB1 GNG3 GNLY GPAT2 GPC1 GPN2 GPR65 GPRIN1 GRIA1 GRIK2 H2AZ2 H2BC15 H3-3B HCN2 HCN4 HDGFL3 HDX HEATR1 HEMK2 HGFAC HIF3A HIP1 HK1 HLCS HOMER2 HOXC10 HOXD8 IFT38 IGFBP6 ILF2 IMPACT INTS4 IRF2BPL ISL2 JPT1 KARS1 KCNG1 KDM4A KIAA0408 KIF2C KIFBP KLF10 KLHL15 KLHL21 KRT16 KRT40 LANCL2 LCA5L LCMT1 LDB1 LEMD2 LHFPL1 LKAAEAR1 LONP2 LOXL1 LRRC34 LRRC39 LRRC41 LRRC47 LTO1 MAD2L2 MAGEB2 MANEAL MAP4K5 MAP7D1 MAX MBTPS2 MCMBP MEAF6 MED17 MED6 MED8 MFN2 MLC1 MLLT11 MMP9 MMS19 MORN4 MRPL49 MRPL58 MRPS16 MRPS17 MRPS23 MRPS24 MTCL3 MYH3 MYH9 MYL11 N4BP3 NANOS2 NCBP2 NCDN NDE1 NDRG4 NDST2 NFE2L1 NFKBIL1 NIPSNAP2 NKX2-5 NLRX1 NOB1 NOL9 NOTUM NPB NPBWR2 NPLOC4 NRBF2 NRBP1 NSFL1C NT5M NUP155 ODAD4 ODAPH OR2F2 OTUB1 P2RY11 P2RY13 PARG PCDH19 PCDHB5 PCDHGA1 PCDHGA11 PDCD11 PDGFA PECAM1 PES1 PHLDB1 PHRF1 PHYHIPL PIR PITHD1 PKD2L2 PKN1 PLA2G15 PLEKHG4B PLPP3 PLRG1 PMS2 PNMA1 PNMT PNO1 POLD2 POLD3 POLDIP3 POLR2G POLR3A POM121 PORCN POU3F2 PPFIBP1 PPID PPIF PPP4R4 PRB3 PRDM7 PRMT5 PROK2 PRPF38A PSD2 PSMA1 PTK7 PTPN14 RAB11FIP2 RAB39B RAB40AL RABL2A RAD54L2 RANBP10 RANGAP1 RASGRP1 RBM8A RCL1 REV3L RFC1 RHBDD2 RHNO1 RHOXF1 RIPOR1 RLN3 RMC1 RNF121 RNF130 ROGDI ROR1 RP9 RPL11 RPL38 RPUSD3 RRP12 RRP15 RRP36 RSL1D1 RUVBL2 RWDD2B S100A3 SAP30BP SAR1A SCAF4 SCMH1 SCRN1 SEC24C SENP2 SERBP1 SETD4 SF1 SF3B2 SFRP5 SGCG SGPL1 SIGLEC10 SLC13A5 SLC25A22 SLC35G1 SLC3A2 SLC43A3 SLC45A1 SLC7A6OS SLIT3 SLX9 SMAD1 SMARCAD1 SMN1 SMTNL1 SNX18 SORCS2 SOX5 SPIC SPMAP2 SPTBN2 SRM SRP68 SRXN1 SS18 SSBP2 SSRP1 ST18 STARD3 STAT4 STEAP1B STK32B SUGCT SUPT16H SUPV3L1 TACO1 TADA2A TAF12 TAGLN3 TBCEL TBX21 TCEA1 TCEAL3 TCEAL4 TCP10L TCP11L1 TEAD4 TEKT2 TERF2IP TEX14 TFPT THAP11 TIMM44 TK2 TLK2 TLX2 TMEM121 TMEM131L TMEM163 TMEM169 TMEM231 TMEM25 TMSB15A TMSB15B TNC TNIP3 TOLLIP TPST1 TRAF3 TRAPPC3L TRAPPC6B TRIM71 TRIM74 TRIM8 TRPV2 TSNAXIP1 TSPAN9 TSR1 TSR2 TSSC4 TTC27 TTC36 TXLNA TXNL4B TYSND1 TYW1 U2AF1L4 UBE2D1 UBE2M UBE2Z UBXN1 UPF1 UPF3B USP42 UTP4 VDAC2 VPS26A VPS4A VSIG1 VWA5B2 WAPL WDR17 WDR74 WRAP73 XCL2 XPO5 XRCC3 XRCC5 YARS1 YBX1 YTHDC1 ZBTB32 ZBTB46 ZCCHC18 ZDHHC4 ZFAND3 ZFPL1 ZFR ZFY ZFYVE9 ZKSCAN2 ZNF134 ZNF202 ZNF317 ZNF346 ZNF408 ZNF419 ZNF469 ZNF528 ZNF530 ZNF569 ZNF570 ZNF628 ZNF689 ZNF697 ZNF749 ZNHIT6 ZRSR2 ZXDA

Column: mmc3.xlsx-ST2A-Table_S2_EMT_genes_related_to_Figure_S3_A_ST2A
Genes (199): ABI3BP ACTA2 ADAM12 ANPEP APLP1 AREG BASP1 BDNF BGN BMP1 CADM1 CALD1 CALU CAP2 CAPG CCN2 CD44 CD59 CDH11 CDH2 CDH6 COL11A1 COL12A1 COL16A1 COL1A1 COL1A2 COL3A1 COL4A1 COL4A2 COL5A1 COL5A2 COL5A3 COL6A2 COL6A3 COL7A1 COL8A2 COLGALT1 COMP COPA CRLF1 CTHRC1 CXCL1 CXCL12 CXCL6 CXCL8 DAB2 DCN DKK1 DPYSL3 DST ECM1 ECM2 EDIL3 EFEMP2 ELN EMP3 ENO2 FAP FAS FBLN1 FBLN2 FBLN5 FBN1 FBN2 FERMT2 FGF2 FLNA FMOD FN1 FOXC2 FSTL1 FSTL3 FUCA1 FZD8 GADD45A GADD45B GAS1 GEM GJA1 GLIPR1 GPC1 GPX7 GREM1 HTRA1 ID2 IGFBP2 IGFBP3 IGFBP4 IL15 IL32 IL6 INHBA ITGA2 ITGA5 ITGAV ITGB1 ITGB3 ITGB5 JUN LAMA1 LAMA2 LAMA3 LAMC1 LAMC2 LGALS1 LOX LOXL1 LOXL2 LRP1 LRRC15 LUM MAGEE1 MATN2 MATN3 MCM7 MEST MFAP5 MGP MMP1 MMP14 MMP2 MMP3 MSX1 MXRA5 MYL9 MYLK NID2 NNMT NOTCH2 NT5E NTM OXTR P3H1 PCOLCE PCOLCE2 PDGFRB PDLIM4 PFN2 PLAUR PLOD1 PLOD2 PLOD3 PMEPA1 PMP22 POSTN PPIB PRRX1 PRSS2 PTHLH PTX3 PVR QSOX1 RGS4 RHOB SAT1 SCG2 SDC1 SDC4 SERPINE1 SERPINE2 SERPINH1 SFRP1 SFRP4 SGCB SGCD SGCG SLC6A8 SLIT2 SLIT3 SNAI2 SNTB1 SPARC SPOCK1 SPP1 TAGLN TFPI2 TGFB1 TGFBI TGFBR3 TGM2 THBS1 THBS2 THY1 TIMP1 TIMP3 TNC TNFAIP3 TNFRSF11B TNFRSF12A TPM1 TPM2 TPM4 VCAM1 VCAN VEGFA VEGFC VIM WIPF1 WNT5A
